Paper: PMC12707455
Source: Rummagene, which extracts columns of genes from supplementary tables. Genes are given as human symbols even where the study used another organism, and not in the table's order.

Column: raon-59-4-raon-2025-0056.nxml-TABLE_1-Gene_name
Genes (8): GAPDH, HPRT1, NOTCH1, OLIG2, PROM1, SOX10, SOX2, TUBB3
